Source: Rummagene, which extracts columns of genes from supplementary tables. Genes are given as human symbols even where the study used another organism, and not in the table's order.

Genes (1972): APC, CBR1, CTNND1, ATP6V1F, FASN, IDH3A, HSPA12A, ANKFY1, ACTR3, ACTN1, CCDC88A, ABI2, ITPR3, AIFM3, GNB1, FARSB, FAM120A, CCNY, MAPK1, GNG12, CLIP1, PKM, RPS3, RMC1, CCDC47, CASK, CIT, GABRA2, RPLP2, SHISA6, OCIAD2, TPM3, KIF2A, TRAP1, NRXN3, KIF1A, CYBRD1, GPRIN3, RAPGEF4, KPNB1, AQP1, NME3, ECI2, MICAL3, RAB10, SH3GL1, PLXNA4, ATP5ME, MFF, GNG7, PPP1R12A, CSNK1A1, NME1, IPO4, GABRA3, TRAPPC9, VAPA, PRDX6, CAPRIN1, SHMT2, GK, DNAJB1, PAK6, MAP1S, ATP6V0A1, GRM5, SPECC1, GCN1, DNAJA2, NDUFB8, TJP1, ANXA1, AIFM1, NWD2, RIN1, CCT8, SFXN3, MAP4K4, LRRC8A, MARK4, ADD1, PRKACB, PIN1, RAB13, USP5, ACAP2, FGB, PRKCG, INA, PRDX2, PNPLA6, LRRC47, SYN3, DNAJB6, C1orf198, KCND2, VPS13A, DYNC1LI2, HCK, SYT1, NPTX1, ARHGEF9, TPM4, NDUFS2, SKIC2, MTARC2, RPL36, GRIN2D, WIPF2, CACNB3, GPRC5B, EFR3A, MOGS, KTN1, SLC25A1, WDR7, EPB41, PTPN23, DOCK2, BASP1, NTM, CYRIA, PTPRS, GAPDH, TARS3, ATP6V1G2, RIMS1, SEC14L2, PHB2, CACNA2D3, FECH, EPHA4, MAP1LC3A, LSM11, BAG3, ARHGAP32, SKP1, SMPD3, GAPDHS, AGAP1, ARPC2, DDX17, FAM241B, GDAP1L1, RPN1, TNC, NDUFB4, SPHKAP, DYNLRB2, G3BP2, AKR1C1, FAM120C, PLCG1, GLS, DDAH1, CDK5R1, NDUFS6, NDRG2, AP2B1, SNX5, STRN, DLGAP4, GRIA2, PBXIP1, CEND1, TSC22D4, ACYP2, OLFM1, CHTF8, MAP7D1, ACOT8, WASL, FMNL1, AQP4, ANXA6, ACAD8, FLNA, NPEPPS, RUFY3, NEFH, ANXA2, PEX2, PPP1R7, CSRP1, DAAM1, GIT1, MOG, TRIM46, SH3PXD2A, ATP8A1, GNAI1, KCNB1, RIMBP2, GSTO1, ACOT7, PREX1, LMTK3, AP3B1, USP15, SLC25A6, KIF21A, PFKP, CACNB4, PEX12, UBE3C, SPTAN1, SCCPDH, NCKAP1, ATP13A1, CMTM4, RPL35A, MARK2, PNKD, MAOA, RFTN1, ILDR2, VPS11, CDK16, FLII, ANXA11, PSMD2, ENO1, RPL38, SLC1A3, CACNA1E, PAM, JAKMIP2, IMPA1, IQSEC3, ADGRV1, MAP9, CACNA1A, CACNA2D1, MAP2, PRAF2, RASA4, UQCRFS1, TRAPPC14, PRPH, WDR1, LRRTM3, KIF5C, MINK1, GPX4, WIPF3, STUM, DAB2IP, RALGAPB, SLC25A11, FH, MPP7, NF1, VSNL1, ITPR1, PDIA6, DSP, ADD2, EIF4G3, DNAJB4, TPM1, PRDX1, RPL21, PYGM, JPH4, HYCC2, EIF2A, PPP3CB, PLXNC1, VARS1, ATP8A2, FRS2, GOLGA7B, TIMM50, DOCK5, SNX27, PTN, MTMR1, PMVK, SLC12A2, CDH2, AGAP2, SGSM1, LCP1, FXR1, ACSL1, GPM6A, HAPLN1, TMCO1, CD9, MAPK3, NDUFB6, SPTB, NBEA, KIF5A, GLOD4, GLIPR2, RPS6, SIRT2, VDAC2, PSMD7, CISD1, ARCN1, DES, RPL13A, DAD1, CHMP1B, SYNGR3, CLTA, PPP1CA, AIP, CACNG8, CDC42, RPL10A, LDHA, CLU, MAPRE3, PPP1R12B, BCAN, LZTS1, CST3, PAG1, HAPLN4, PAK5, AGAP3, HARS2, SV2A, CAND1, RPL23, TJP2, SEC31A, PLP1, KCNAB3, SRGAP3, INPP5A, EPN2, HSPA9, FIS1, SARM1, EPS8, PEX11B, TMEM126A, FSD1, CACNG3, ALDH4A1, CADPS, CORO1C, AMER2, ALDH2, SEC23A, NRXN1, CCDC92, DBN1, DYNC1I2, TENM4, ACACA, B3GAT3, EIF3C, TALDO1, REPS2, MCU, ALDH7A1, WDR91, CYB5R3, ACTR2, PPP2R5D, TRIM2, BCKDK, CRACDL, HSPA1A, L1CAM, CAPG, CKMT1B, DECR1, COX4I1, SLAIN2, UNC13A, WWP1, CBR3, LLGL1, AP1G1, WDR20, SLC25A3, ABHD6, RPL30, ANXA5, SERBP1, SND1, ABLIM3, DHX15, KCTD8, PAICS, GPC4, EHD3, MAST3, MPP2, SNX1, TLN2, SNX9, RP2, ATP5MK, NDUFB11, PPIL1, HEPACAM, SPTBN1, KANK2, CALM1, CSE1L, GRIP1, HABP4, PGD, GUCY1B1, DAAM2, MSN, ALDH6A1, GPHN, USO1, PC, TMOD2, PFKL, VPS16, MAL2, MAG, ATP6AP1, LMTK2, JUP, SHFL, IARS1, NEO1, CCT7, JAKMIP1, ASTN2, VPS51, FAM171A1, KCNIP4, ARHGEF7, HRAS, OPA3, ACTN3, TSG101, SEPTIN3, EIF4A2, RPL19, STAT1, CSNK1D, ADAM22, ACADVL, ANKRD34B, FARP1, RPL23A, CCDC93, VCL, RAP1A, RAB11B, PALS2, MDGA2, ASTN1, UQCRB, PPP2R5E, MRAS, CCDC22, RTN4, DOCK4, MCCC2, SLC25A4, ARHGEF2, RRBP1, MAGI2, VAMP1, C2CD4C, UBE2V2, SHANK3, HOMER3, PAM16, SLC8A2, PLXNA1, EFR3B, SFXN1, RPS2, TMEM121B, CDH13, LAMTOR1, PDIA3, MTHFD1L, MATN4, SNTB2, PDE8A, GUK1, NDUFA9, RPL28, VPS33A, FN3K, NT5E, GRIP2, ADGRL3, LAP3, ARHGAP33, GRIA4, PPP3CA, TRPV2, NEFL, GFRA2, UBE4A, GUCY1A2, HSPA8, ACTR1B, AK5, TUBB, TMEM35A, TLN1, MYL12B, SYT7, FKBP1B, SLC3A2, SORBS1, HSPD1, ARF3, HSPB1, YWHAQ, DGKI, AP1S1, SLC4A4, NAPB, CLIP3, UQCRC2, ARHGAP35, PLEC, AARS1, SIPA1L2, TKT, LASP1, RAB3GAP1, MTX3, PRKAR2B, ADAM23, EXOC7, NLGN2, ETFB, COX5B, ATP6V1E1, KCNA3, ACKR1, CAD, DBNL, COPG1, CSNK2A2, DDX6, IGSF9B, STK39, KRIT1, TUFM, AP1M1, LRSAM1, PPP1CC, NUDCD2, CYTH1, SIRPA, VANGL2, GNAO1, VCAN, GPI, PACSIN2, MAP2K2, GABBR1, CYP46A1, AP2M1, SHANK2, PPFIA1, TRIM32, PPIA, ACTN4, KCNAB2, HNRNPM, DAPK1, RAB15, DLAT, NYAP1, MPO, GRIN2B, ABCD1, PURA, IGLON5, NDUFS3, RGS8, ATP2A1, STRAP, SNX4, CA1, HIBCH, NCLN, ALPL, RGS20, DPYSL3, GAS7, ALDH3A2, KIAA0930, IQGAP1, SYNM, KLC2, GPSM1, WFS1, VAPB, PTK2B, IGSF21, LIMCH1, ELMO1, VPS41, RPS13, EMC1, SNX12, AGK, EEF1A1, HNRNPA1, BRSK1, KIF2B, SLC1A2, MDH2, CCT3, TDRKH, LANCL1, KARS1, ALDH5A1, LRFN1, ARHGAP23, NDUFB7, PRKRA, FMNL2, BAALC, OLA1, IRGQ, RPS10, CRAT, ACTN2, ARFGAP2, EPS15L1, PSMD11, EPX, QDPR, NRN1, REEP2, DOCK7, GPX1, BTBD17, MGLL, CKB, GRM2, THY1, SORBS2, NFASC, PCDHA11, GNA11, CD59, YTHDF1, TOLLIP, RPL35, GNAZ, YWHAE, MADD, GRM3, PEX3, TUBB2B, VPS35, CRYM, EPB41L3, LMO7, PPP1R9A, PTPRF, RAB3A, GABBR2, PACS1, EHD1, SNAP23, MFN2, RPL17, GNPAT, RAB3B, EIF4A3, CCT4, NDUFA12, KGD4, SNX6, ANXA7, SESTD1, PPP2R1A, AUH, GRK2, MYO18A, COX5A, CAPN5, BSG, RELCH, FRYL, NINJ2, MLIP, RAP2B, CDC50A, ACTR1A, ANK2, RPL13, SRC, CSNK2A1, RTN4R, YWHAB, AKR1A1, MTFR1L, MTCH1, MICU3, RPSA, PITPNA, TPI1, SYBU, ATP6V1H, ELAVL4, STRN3, RYR2, PARK7, PFN1, CDKL5, EPB41L2, IQSEC1, AP2A2, PRRT2, PTPRZ1, VCPIP1, RAB21, SEC61B, CHCHD3, PGAM5, NPM1, ARHGAP21, MTHFD1, SNAP91, NECAP1, KPNA1, PDE2A, MAP7D2, ACAA1, HSPA1L, GNG2, UBASH3B, ARFGAP3, CCDC124, PPP2R5B, SYNPO, SMC1A, CNTNAP2, ACTG1, H1-3, ELFN1, C2orf72, WDR37, DDOST, PDE1A, SVIP, HK1, ALDH16A1, TMEM109, MYH11, TMX2, NSMF, RPL26, MT-CO2, FBXO2, WASF3, LRRC73, RAPGEF2, PCDH1, SLC2A1, FMN2, KIDINS220, CHCHD6, CAMK2B, RAB18, SEPTIN5, CSNK1E, FAAH, SFPQ, DCTN1, NDUFA8, AAK1, AMPD2, HCN1, CLMN, STOML2, MPP1, NDUFA5, QKI, NCAM1, DYNC1LI1, LGI3, FBXO41, BLVRB, ALDOC, THEM6, CMPK1, SACS, MYCBP2, ATP6V0D1, DPP6, GRIN2A, ERC2, ENO2, C1QBP, DCTN3, TMEM63B, GOT2, PIP5K1C, GAD1, EMC10, RPS20, CKAP4, RAB35, WDR48, PLD3, FARSA, SEPTIN6, EXOC5, NAV1, CALM2, CDC42EP4, DOCK3, PLCB1, CPNE6, NCAN, PDPK1, CDH4, SPTBN4, HCN2, RPS3A, CRYAB, EEF1G, TMEM256, DHX30, FLOT1, EEF1D, EXOC2, RPL24, CDIPT, DPYSL4, ADGRL1, DNAJC6, KIF17, DCTN2, EMC8, CTNNA1, VPS8, SEC13, CDH10, ATP2B2, TOM1L2, IDH2, PRODH, YWHAH, NCAM2, TAGLN3, PURG, PITPNM2, ATP1B2, DUSP3, PRRT1, PTPRT, MACF1, ADGRA1, CNTN3, RPL27A, AK3, C1orf21, OXR1, STK32C, GDAP1, GNA13, FBXO6, RGS12, PEX14, SLIRP, C2CD5, AP2S1, NCDN, DECR2, SH3GL3, CKAP5, STXBP1, ATP6V1C1, TBL2, HAPLN2, TOMM20, PLEKHA5, CORO2B, FAM81A, ATAT1, H1-0, UBE2M, DBT, PYCR3, MLF2, LIN7A, HNRNPA2B1, WASF1, SFN, TAOK1, PGAM1, RPL3, TCP1, ITM2C, MYO6, ATP12A, HSPB8, SYNJ1, PCMT1, ABHD16A, CLCN6, PGK1, NDUFB3, HIGD1A, PANX2, ATL2, ESYT2, RHOB, ATP4A, LRP1, BRINP1, LRRC8C, CHMP2A, HMOX2, GAS2L1, BCR, CRMP1, LRRC57, DNAJA3, UBA1, PRKAR1A, HSDL2, PPP1R21, GIPC1, PDHX, EVL, LETM1, MTDH, HSDL1, PPP1CB, AK1, HSPA5, UFL1, HNRNPK, AGO1, ATIC, LRRTM4, MAOB, USP9X, ATP6V1E2, DNAJC13, DCX, RPS5, MYO1B, APOE, NDUFV1, MAP4, LYSMD1, RAB11FIP2, MVP, PDHA1, PCDH7, WASF2, GPM6B, ITPR2, SYN2, CNTN6, SH3GLB2, TTC7B, SYN1, TMEM163, EEA1, MARK3, ADCY5, LIN7C, ARL8A, NOS1, SPEG, RIC8A, MAP7, AP2A1, IQSEC2, TXNL1, BAG5, DNM2, CAMKV, ATP1A1, PSMD14, IPO7, RAPH1, VAMP3, TIMM13, RAB3GAP2, RAB1B, CA4, SGIP1, GABRB1, KCNAB1, NHSL3, EEF1B2, ATP1B1, HACD3, WNK2, PLCB4, SUCLA2, SCD5, SNX3, SLK, EXOC3, NDUFA7, TUBB3, PDCD6IP, MAP2K1, INF2, NRXN2, ERLIN2, YTHDF3, SUCLG1, ADGRB2, CARMIL1, IGSF8, CAPN1, OGDH, ATL1, RAB11FIP5, SNX2, FABP3, RAB14, SYT2, PLLP, PCDHA4, ENO3, EEPD1, ASIC1, DYNC1H1, RIMS4, STX7, FKBP15, HSP90B1, GNB5, TBCD, UQCRC1, SLC12A5, LYN, ELFN2, EEF2, GNAI3, TBC1D10B, EPDR1, SYNE1, PKN1, AMPH, RPH3A, ABI1, CYB5B, PDXK, MTCH2, CORO2A, SLC25A46, RASA3, MTSS2, APOO, BLOC1S2, STX1B, LRPPRC, ARHGDIA, ADGRB1, AKAP5, CALCOCO1, DLGAP1, EMC4, COASY, EPB42, SHISA7, SSBP1, KCNA2, RMDN3, GFAP, NAPA, CA2, PLCD3, VDAC3, SEPTIN9, PPP1R9B, HNRNPA0, PYGB, LGI1, GPC1, CAMKK2, FRY, KCNA1, WDR47, HP1BP3, OMG, ATP6AP2, GNAQ, PPP1R1B, GPRIN1, PLEKHA6, XPO1, RAB5B, SH3GL2, NTNG2, TUBG2, DMXL2, AKAP1, MAGI3, ESYT1, ADGRL2, SNAP25, VTI1A, CAND2, ZC2HC1A, PCLO, NRGN, SIPA1L1, ATP5PD, ARPC4, APPL1, DGLUCY, STX4, HSPA2, ARHGAP39, ARL8B, ITSN2, KALRN, FAM171A2, HADH, TIMM44, AGO2, NCKIPSD, SYT11, RAPGEF6, PABPC3, RPS19, SFXN5, DSTN, KIAA0513, PLXNA3, GRHPR, EHD4, SDHB, RAB3C, OLFM2, RPS17, SLC27A1, SCN2A, ATP5PO, PSD3, RNF11, LRRC59, HSPA4L, PDE1B, KCNIP2, SLC25A18, PRRC2C, RTN1, DNAJC19, HECW2, PITPNM1, UGP2, STXBP5, CNKSR2, PKP4, RPS28, FABP7, AGPAT5, SLC6A1, ARPC5L, NIPSNAP1, VDAC1, GAP43, ELAVL1, CCT6A, PPM1H, ADGRB3, CEP170, ENAH, EXOC6, SEPTIN8, ATP1A2, VTI1B, LSAMP, EPPK1, SLC4A10, SRPK2, ERC1, ENPP6, RPL32, IST1, CYTH2, MYO1E, STX16, COPA, CEP170B, PYCR2, SAR1A, TUBA1A, NDUFA2, ATP5F1A, TNPO1, CSPG5, NT5C1B, ARPC1A, ITSN1, ANKS1B, STXBP3, MAP6, SNTA1, RPL7A, ACSL4, RGS19, GRK6, CRIP2, CYFIP2, RGS7BP, NOMO1, RPL4, AMOT, NDUFA10, DMD, ELAVL3, CTNNA2, CAMSAP1, PADI2, CNTN2, TRIM3, ACBD5, RAB6B, C1QC, DNM1, COQ10B, CHRM1, HADHA, HTT, MDH1, PPFIA3, CHMP4B, PICALM, PRKCA, CYCS, DARS1, SEMA7A, REEP5, DYNLL1, CC2D1A, EIF2S1, EMC2, S1PR1, GSTM3, VIM, GDI2, ACP1, HSD17B12, LIPE, SEPTIN7, CISD3, MIB2, ARC, MLEC, DCLK1, ACLY, GNB4, PRKCE, RAB4B, RRAS2, DNAJB2, CS, H1-4, CDK5RAP3, RPL7, ABCC8, TWF1, RPL34, UNC13C, PLEKHA7, HIP1, PHB1, GDI1, CDC42BPA, NDUFA6, RANGAP1, KIAA1549L, PCDHGC5, SYNCRIP, H1-5, CACNA2D2, SBF2, KIF3A, TACC1, GTPBP1, RPL14, HAX1, RPL6, SACM1L, ACTB, FKBP4, RPS23, PRKDC, DLG3, TMOD1, FYN, COX7A2L, ACSL3, AKR7A2, RHOT2, TNR, CNDP2, GABRA1, TMED10, EMD, CORO1A, TOMM70, PHGDH, MPRIP, PDHB, ELMO2, CNTNAP1, RPLP0, QARS1, HDLBP, ABR, LY6H, IPO5, JCAD, XPO7, ATP5PB, GAPVD1, RIMS2, PHF24, RGS7, SLC25A31, CNP, ATP6V1G1, BRSK2, ITPKA, DNAJB12, TSC2, TUBB4B, ACSL6, MAPK8IP3, ASAP1, SEC24C, CHL1, ALDH1L1, PEBP1, CADM4, DLD, CHMP6, ABHD12, SNTB1, SEC22B, ATP6V1B2, ZFPL1, PACSIN3, CELF2, TMEM132B, AHSA1, KCTD16, ITM2B, CAP1, PURB, CCT5, PLA2G4E, GNAS, NPTN, RPS9, USP31, RTN4RL2, HSP90AA1, CTNND2, RHOG, DST, VPS4A, UBL4A, TFAM, TPP1, DNAJA1, SLC7A11, CACNA1B, PABPC4, RAB5C, EEF1A2, AKAP12, C1QTNF4, CCT2, TMEM245, FSCN1, CAMK2G, DOCK9, TCP11L1, TRIO, SCFD1, SCRN1, C2CD2L, IDH3B, GPR158, UCHL1, CYFIP1, COX6B1, PRKAR1B, NONO, KCNMA1, BRI3BP, GABRB2, PLGRKT, GJA1, SEPTIN11, G6PD, LRRFIP1, NDUFA13, ABCF3, AP1B1, CAMKK1, RALA, ROGDI, PSD, UBC, NSFL1C, BAIAP2, CAMSAP3, RPL10, LRRTM1, PRR7, MARCKSL1, DAGLA, MLC1, FLOT2, GABRB3, CYC1, PCCA, KIF2C, ARPC3, BDH1, RALGAPA1, DLG4, TAGLN2, CTNNB1, RAB8B, POR, ATP5F1C, RHOA, IMMT, VPS18, RPL8, RPL18A, HECW1, ATP5F1B, DHX57, CLTB, RASAL2, UPF1, ARHGAP26, RPS25, ATXN2, VPS9D1, LARP1, SPIRE1, UBE2N, PFKM, RAP2C, LYNX1, SRPRB, YTHDC2, GNA14, TUSC3, RPL9, TBCB, NNT, TUBA1B, ATP1A3, GSTM2, GLUD1, CAPZA1, SEPTIN4, SARS1, ACAT1, ARFGEF2, SPTBN2, SNPH, GOT1, BRK1, CRKL, COBL, ACOT13, HAPLN3, SLC17A7, SCN2B, PRRC2A, STX12, SKIC3, TBK1, ALG2, NDUFS1, SEPTIN10, SCAI, RPS8, H1-2, GLUL, HSP90AB1, HPCA, CDK18, RPS4X, APOL2, MYEF2, AP3S1, ATP9A, NDUFB9, GABRA4, TBC1D17, HADHB, HSPA4, ARMC10, RGS9, PGM2L1, PLPBP, RDX, PCBP2, LZTS2, YKT6, PDE4B, SLC4A1, ACO2, DNAJB5, BCL2L13, NIPSNAP2, SH3KBP1, PPL, MTX1, PLD2, VAC14, MYO1F, ATP5MG, UBXN6, RPL12, TOMM34, ATP2A2, CRTAC1, WASHC4, TUBG1, BCAS3, PSMB6, PEX5, EPS15, FGF2, EXOC1, CLASP2, NHERF2, RAB5A, TRAF3, ROCK1, ERBIN, DLG1, RPL27, CLIP2, EFHD2, HOOK3, RPS27, PPFIA2, DNM3, PEX10, MYH9, HOMER1, NAP1L4, FDPS, LGALS8, GSTP1, PRMT5, SSR3, EPB41L1, KCTD12, MYO5A, MAP1A, WNK1, MARS1, DCTN4, PDE8B, CORO1B, RARS1, HSPA6, PSMC1, STRN4, NHSL2, GNG3, TUBB4A, DIP2B, NUMBL, EIF2AK2, NT5DC3, CMAS, FUT8, HIP1R, ARF5, HSD17B8, RAB7A, CCT6B, NEBL, MBP, KIAA1549, VTA1, RBX1, PALM, GNL1, CDK5, APOD, ABCD2, ZDHHC8, LDHB, LIN7B, AP3D1, BEGAIN, CYTH3, CALM3, CLTC, SLC25A13, SLC27A4, AHCY, GNAL, HGS, DOCK1, BCAS1, DHRS4, LRRC40, PLCD1, SBF1, PIP4K2B, VPS53, RPL11, BIN1, ALYREF, VAMP2, APOOL, CHMP1A, UBE3B, CAMK2A, MPP3, DPP10, DHRS7B, CAPZA2, CACNG2, MYH10, AP3S2, VPS45, ANKRD24, RPS14, ATP5MF, RAC1, LRRC7, GNAI2, RAP2A, COXFA4, EZR, CCSAP, ROCK2, VCP, PI4KA, DPYSL2, PDXP, C3, NRCAM, ATAD3A, RASGRF2, LNPK, PREB, DDRGK1, DGKE, CAPZB, RAP1GAP, CPNE5, FAM171B, NCALD, GSN, UBR4, KIF5B, SNAP47, SLC25A22, ARF1, DYNC1I1, STX6, GLG1, ABLIM1, NDUFS7, MAPRE1, NDRG1, SYNGAP1, RPS24, SYT3, RAB1A, ATP2B1, NCKAP1L, VPS29, HSPH1, OXCT1, STUB1, CCDC127, CFL2, CASKIN1, PACSIN1, CNTN1, DMTN, SORCS2, BAG6, RAP1GDS1, SDCBP, NSF, DLST, SEPTIN2, PTPN11, ATXN10, EXOC8, MYO1D, PRPS1, POMGNT2, CYRIB, FRRS1L, SCRIB, SST, NUMB, EDARADD, DMWD, FMR1, BSN, CPT1A, CMC1, PEA15, ROBO2, PARP1, RPS16, TMEM214, ATP6V1B1, SHANK1, PCDH10, GRIA3, PCBP1, ATP6V1D, PLPP3, NECAB2, JPH3, RPL31, TOM1, PHYHIP, OPCML, MYO1C, RPS15A, GALNT17, MAP4K3, HSPA1B, DLGAP3, PRKAR2A, TUBA4A, GNB3, PLCL2, NAPG, PTPRD, ATP2B3, DLGAP2, CLSTN1, APPL2, FNBP1L, SEC61A2, RPN2, SCIN, AASDHPPT, PRMT8, PPID, CDH11, DOCK10, ATP1A4, KLC1, ABCD3, PRICKLE2, PIP4K2A, GGA3, FKBP8, NAT14, MYL6B, OGDHL, DDN, ATP2B4, EXOC6B, OPA1, ATAD1, SLC25A12, RASAL1, CYLD, AHCYL1, SLC4A7, KCNQ2, PPFIA4, ICAM5, WASHC5, DNM1L, FGG, NLGN3, TRAPPC3, DDX1, IDH3G, RDH14, MYH14, NDEL1, MAPT, GOLGB1, TPGS1, NRAS, UNC13B, HDAC11, ARHGAP44, GPD2, MACROD1, CTTNBP2, GAK, CFL1, PHLDB1, CTTN, RPS11, RAB6A, SLC25A5, TOMM40L, ANK1, STOM, KBTBD11, ABLIM2, TP53I11, YARS1, ARF6, CYB5R1, DCAKD, LMNB2, RHOT1, DLG2, MAPRE2, CTBP1, NGEF, FTH1, LINGO1, YES1, HOMER2, SHTN1, ZNF365, SEPTIN1, PRKG2, KRAS, KIAA0408, FXR2, INPP4A, SYP, PRKCB, CDK17, DTNA, NEGR1, OGT, RTCB, NDUFV2, EPRS1, LONP1, CRYZ, AGL, PHACTR1, USP14, VAT1, ANK3, RTN3, NEFM, KHDRBS1, RPS18, TAMALIN, FAM107A, DPM1, RPS15, TPPP, DZANK1, DYNLL2, ALDOA, LPCAT4, AKR1C2, PYM1, CACNB1, FAU, SYT5, GSTK1, AHNAK, PRICKLE1, CLASP1, RYR3, ERLIN1, LANCL2, NDUFB10, AP3M2, MYL6, DACT3, PPIB, MCCC1, B3GALT6, MAP6D1, PA2G4, EIF4G1, DGKB, DHX29, DGKZ, GABARAPL2, OLFM3, PDK3, YTHDF2, ABCB8, GRIA1, SRCIN1, YWHAZ, TAOK2, KIF20B, PRDX5, MARK1, TAMM41, FMNL3, RPL5, ARHGAP1, CDK12, TUBB2A, LIMA1, TBC1D24, CAP2, PAK1, SRI, RBM14, COX6C, SRPRA, LRRTM2, STK38L, ARRB1, DNAJC11, DYNLRB1, RPL29, ARVCF, THSD7A, COG3, GSK3B, GRIN1, DDX3X, DCUN1D3, PLEKHA1, STIP1, DCLK2, PABPC1, SGCD, FRMPD3, SAMM50, TIMM29, GNB2, EXOC4, CDC42BPB, STX1A, AP3B2, ATP5F1D, ADD3, AFDN, PLXNA2, EMC3, ADAM11, VPS39, VGF, FAM131B, IL1RAPL1, SPATA2L, AFG3L2, VPS52, CAMK2D, ATP6V1A, CACYBP, MAP1B, HSD17B4, DDX5, YWHAG, DIRAS2, PTK2
Column: pone.0046683.s001.xlsx-Table_S1-HGNC_ID

Genes (1896): ATAD1, RGS8, FKBP1B, ALDH3A2, BAG5, PEA15, PAM16, EHD3, RAB3GAP1, RPL13, TRAP1, WDR7, ADAM23, AP2B1, CELF2, HSPA6, PACSIN3, ADD1, MAP2K1, SBF1, ACSL3, PRKRA, CAPZA2, TRAPPC3, DNM1, PRKCB, HGS, COX6B1, NDUFA8, EMC8, ANXA5, MAP7, CAND1, GRIA4, FN3K, TUBA1A, ATP6V0A1, PLEKHA7, SST, PALM, HOMER1, PRKAR2A, EPO, APOD, STAT1, PURB, NLGN2, GNAO1, VSNL1, RAPH1, MAPK8IP3, XPO1, ZDHHC8, VPS13A, ITPKA, PDE4B, BCAS3, RPS23, SLIRP, MAPK1, ACSL6, CLCN6, CRYM, PXMP2, BIN1, EMD, BDH1, EHD1, AASDHPPT, LCP1, NUDCD2, RAPGEF4, LGALS8, LANCL1, ACAT1, PALM2AKAP2, TRPV2, MYH9, FMNL3, GIT1, SPTAN1, HAPLN2, DOCK4, CCDC22, AGAP1, SRPRB, ADGRA1, BSG, SYNCRIP, PDE8A, PKM, SYNGAP1, CCT2, NCKIPSD, ATP5MG, ANKS1B, RPL3, ITPR3, RP2, C2CD5, CTNND2, HSPA4L, NBEA, FXR2, PDE2A, DAPK1, SH3GL3, UBASH3B, SNX2, CAND2, SLC25A4, ATP4A, RAP1GDS1, AIFM3, NDUFV1, STOM, ALDH16A1, CAMK2A, TAMM41, CAPG, CACNG3, KIF2B, GABRA2, GUCY1A2, RGS7BP, EIF2A, MATN4, CNTN6, CNTN3, FLOT2, PLPP3, ACKR1, PRPS1, CAMKK2, HSD17B4, PLPPR2, FABP3, EPB41L1, PRKAR1A, PABPC4, ATP8A1, MARS1, MIB2, BCAS1, TCP11L1, TOMM40L, NCAM1, LIN7A, ADD2, RPH3A, RPLP0, MTARC2, EPRS1, PGK1, PAK1, DAD1, GLS, JPH3, EXOC3, COX7A2L, BRSK2, RTN4RL2, MINDY4, SHTN1, ACAD8, HIP1R, MSN, FABP7, INF2, AP3S1, ARF5, MYO1D, SIPA1L1, TRIM3, RPL27, PDK3, PTPRT, ATP2A1, H1-5, AFG3L2, RAB21, PPL, APPL1, SHISA6, TAOK2, STUM, RAB11FIP2, USO1, MYO6, DCLK2, IPO7, DOCK9, NOS1, GRM2, ACTR3, GPRIN1, RPL36, SLC25A22, DNAJB12, DNAJC11, PSMD14, PPP2R5E, IGSF8, PDE8B, PLPPR3, GPC1, RHOT2, SEC61B, DMTN, CMPK1, PKN1, C1QTNF4, BAG3, MAGI2, LZTS3, PYCR2, MAP4K4, CTNNB1, HSD17B8, CIT, RALGAPA1, RPL31, GNG2, CHMP2A, BRINP1, ELAVL4, KCNIP4, MACROD1, ATP6V1D, LRRC47, HMOX2, EIF4G3, PARK7, MPP3, CACNG8, CLIP1, RPL10, SLC12A5, ALDOA, PTPN23, MTX1, GPRIN3, ARHGAP33, ELMO1, PABPC3, SEPTIN3, OPCML, MYL12B, AP1M1, TWF1, BCL2L13, RMC1, MYL6B, ATP1A2, EEF1A1, ATP6V1B2, DARS1, ROCK1, DPYSL3, TNR, ATIC, CALM3, CLTC, CYB5R3, ENO3, DNAJB1, DNM2, FSD1, DPYSL2, RAC1, ZFPL1, ABI2, FIS1, MARK3, ABHD12, SYT7, HSPA2, TSC2, SNTA1, LMTK2, MAP6, FKBP4, TPGS1, APOE, FKBP15, WASHC5, TFAM, ACSL1, PALS2, IGSF21, LONP1, LARP1, RPL24, AIFM1, RAB13, NME3, COXFA4, UFL1, SLC12A2, PHF24, CORO1C, GPM6B, PTK2B, RAB3GAP2, NT5C1B, RASGRF2, H1-3, TSC22D4, RALGAPB, ACO2, CSNK1E, PCCA, PPP1R1B, MPP7, FRY, ATP5F1D, TUSC3, ATP2A2, GRIN1, SEC61A2, SCRN1, ACTN4, GRIP2, RPL19, FAM120C, RAB1A, CCDC88A, RHOG, CISD1, CBR1, EPB41L3, PDHA1, GLOD4, RNF11, ELMO2, WDR1, LINGO1, COASY, ARHGEF7, TAOK1, HSPA1L, KCNA2, NEBL, BCR, SYN1, CKAP4, GNPAT, GSTK1, RASAL2, NCKAP1L, CDK5R1, DNAJA2, MRAS, PYGM, PNKD, GRIN2D, FXR1, CLIP3, TCP1, EPHA4, ADGRL3, GNA13, EFHD2, DYNC1H1, TOLLIP, PEX3, PREX1, DOCK1, DIRAS2, SV2A, VAMP3, ASTN1, CCDC127, DCTN2, CSRP1, OLA1, OPA3, RRBP1, AHCYL1, GDI1, GRM5, CCT4, DMD, BAIAP2, MTHFD1L, AHCY, CLASP2, CHRM1, ESYT2, CDC42BPA, SLC27A4, DHX57, NHSL2, AGK, SFXN5, SNX5, ABCD2, FRYL, RTN4, ANXA6, NDUFA10, GPM6A, KIF20B, H1-4, PRKACB, AGAP3, TTC7B, TBCB, GNB1, SEPTIN7, VCAN, DLG2, PDXK, SLC3A2, CYB5R1, TOM1L2, DOCK3, CEP170B, GPX4, SORBS1, CRMP1, PPP1CB, COX4I1, LRRC59, DNM3, HCN1, CAMKV, PPP1R12A, ABR, RAB10, ACBD5, TXNL1, CPNE6, BRSK1, GABBR2, MADD, ALDH7A1, NAPB, DYNC1I2, RAB35, PAICS, LIMA1, WASF3, SLC2A1, L1CAM, DLD, DLAT, BCKDK, TPP1, EHD4, FAM107A, COPG1, AP3B2, TNPO1, RPL6, RTN3, LIN7B, VAPB, MYH11, CCT5, MYO1C, PKP4, MAP2K2, ATP5F1B, ASTN2, DHX15, CACNA1A, PTPRZ1, NAV1, APOOL, SARS1, ACOT8, HSDL2, RAB4B, HADHA, PSMC1, NNT, KLC1, LDHB, TRAPPC9, SCN2B, RAB1B, KIF5C, ADGRL2, RIMS1, KCTD12, CAP1, GLG1, YTHDF3, VPS11, CCDC92, CAMSAP3, VDAC2, OLFM3, WASF1, SPIRE1, PCDHGA2, GABRA1, ARCN1, NDUFB11, LZTS1, TUBG1, KCNB1, KRIT1, TMED10, DNAJC6, COX5A, PREB, ELAVL3, ARRB1, ALDH5A1, GFAP, PDPK1, ITPR1, RPL34, ATP1B2, FMNL1, SEC13, ARFGEF2, PLD2, PPFIA4, PHGDH, SYT1, STX12, SGSM1, AP3B1, NUMBL, RPS16, SRC, SLAIN2, AP1B1, SACM1L, UBXN6, HAPLN3, NT5DC3, MOG, HAPLN1, SBF2, ALPL, NRCAM, CEND1, PLGRKT, FAAH, AGO2, NDUFS1, SLC17A7, RPS15, RAP1GAP, ADAM11, PARP1, CMC1, COX5B, NDUFB8, ROBO2, HECW1, OLFM2, AKAP1, KCNA3, GTPBP1, PIP4K2A, OXCT1, RAP1A, RAB11B, DECR1, RPL26, CHCHD6, TRIM46, YWHAQ, MOGS, NME4, CSE1L, MTFR1L, ACTG1, CHMP4B, PLEKHA6, LDHA, MAP1LC3A, PRMT8, ITPR2, CALM2, RAB7A, GNA14, STXBP5, GNA11, CDH4, ATP1A1, KCTD16, SAMM50, FSCN1, HOMER3, CCNY, DDX5, MICU3, HCN2, COPA, TALDO1, DSP, SYT3, ATL2, HAPLN4, GNAS, TOMM70, C1QC, FAM241B, LMO7, MAG, ERLIN1, ATP6V1A, PPP1CA, YWHAZ, GAS7, RAPGEF2, CRYZ, LGI3, CACNA2D3, SEC24C, UBE3B, STUB1, ATP6AP2, PPP1R7, TKT, HK1, RAB5A, SPTB, MAP1B, PPP1R12B, KCNIP2, HSPB8, SHMT2, TJP1, CRKL, EFR3B, C2orf72, HP1BP3, MBP, LRP1, ATP8A2, ACTN2, GNG12, CADM4, NFASC, G3BP2, MFF, PNPLA6, IQSEC3, SLC1A3, NDUFB3, CS, SH3KBP1, EPN2, EDARADD, DPP10, POR, RPS6, EEF1B2, SFPQ, STRN, DAAM2, LRRC73, IDH2, MAPT, EFR3A, KCNAB2, ABHD16A, NDUFB7, NINJ2, OLFM1, PGD, KIF17, AKR1A1, JAKMIP2, ITSN1, PCDH7, NCDN, TENM4, BRI3BP, SNAP23, CALCOCO1, TOM1, PRRT2, ALDOC, CTTNBP2, DPP6, INA, CACNB1, PLCL2, FAU, VDAC1, PRPH, GPD2, MTCH1, CLU, SFXN3, CKAP5, RAB18, RPN2, NHSL3, RAB8B, NDUFB9, LASP1, MAP1A, PRODH, CORO2A, KIAA0930, MAP7D1, MYO1E, DES, LRRC7, SPEG, OGT, IDH3A, FECH, NSF, HIP1, HSPH1, HIGD1A, RPS24, PTK2, RPS15A, STIP1, GNAI2, PPP2R1A, CYBRD1, DLGAP3, HSPA1A, PCMT1, GPR158, GPSM1, PDIA3, MTX3, REPS2, SNX27, AHSA1, SPECC1, PRDX6, CAPRIN1, ATP13A1, VANGL2, ARHGAP32, RMDN3, AMPD2, CSNK2A2, SLC25A1, SLC25A3, RIMS4, MAP7D2, JPH4, DCTN3, LRRC8A, NSFL1C, VPS33A, SHFL, SLC27A1, UBA1, FAM171A2, KRAS, HYCC2, ATAT1, AP2A2, TMEM63B, ATXN10, S1PR1, TMCO1, GCN1, CASK, AQP4, ATP1B1, ADGRL1, VARS1, ELAVL1, ATP6V1G1, WIPF3, TUFM, DBN1, HNRNPA0, NDRG1, ARFGAP2, WDR91, CA4, STK38L, PGM2L1, MAPRE1, KPNB1, SEPTIN6, NRXN2, UQCRC1, FAM120A, PYCR3, RPL29, SLC25A31, ADD3, SKIC3, PHB1, PLP1, AK1, CACNA2D1, DNAJA1, GLUD2, NDUFA9, GNAI1, CNTNAP1, TUBA1B, FKBP8, SLC25A12, ITM2C, NRGN, DCTN4, TMEM35A, AGO1, RIMS2, SEPTIN10, GALNT17, HECW2, CDK5RAP3, VAC14, KBTBD11, UBR4, EMC2, RPL10A, SORBS2, RPL21, RAB3B, FDPS, RPS3, PRKAR1B, ARHGAP39, CDH13, WWP1, ITM2B, DBT, TUBG2, AHNAK, TRIO, PSMD11, C1orf198, RRAS2, KLC2, RPS20, STXBP3, GK, GNAI3, CBR3, ALDH1L1, PLA2G4E, ACOT13, TMEM126A, CDIPT, GABRB2, RHOB, CAD, HDLBP, BSN, SNX3, TUBB, FBXO2, GNAZ, SYN3, C2CD2L, ARC, IRGQ, FASN, ERBIN, WNK2, RPL23A, CYRIA, MYH14, ANKRD34B, NRXN3, WASL, GNL1, ACTR1A, SFN, NDUFA6, GOLGB1, KIDINS220, PDHB, SARM1, BLOC1S2, HSPA1B, CCSAP, RPS9, SYN2, CHL1, PRKAR2B, CACNB4, RPS2, NAT14, ATP12A, ZNF365, ACTN1, ENO1, RDX, PACS1, MAPRE2, CLTB, TOMM20, SLC25A18, ACTB, MCCC2, SERBP1, CD9, AIP, TPM4, KIAA1549L, DGKE, NEGR1, SYNJ1, TIMM50, WASHC4, PACSIN2, TIMM13, PLXNC1, GAPVD1, MDH2, B3GAT3, MYH10, EIF4A2, ABI1, SIPA1L2, AK5, C1QBP, PLCB1, SLC6A1, MAP4K3, UNC13C, SMPD3, CAMKK1, CRAT, REEP2, PLXNA2, GRIA3, OXR1, DACT3, CDKL5, PYGB, GUK1, TOMM34, AP2S1, PRDX2, RAB6A, HADH, DNAJB5, ATXN2, CAPN5, SEMA7A, GLUL, VDAC3, ANKRD24, KCNAB1, DBNL, STRN4, MYL6, CYFIP2, PFKP, CYTH2, PLCD3, ATP6V1B1, UNC13A, KIF1A, PCDHA6, HSPA4, GPRC5B, PLEKHA1, SPATA2L, MYCBP2, NONO, PRR7, MAOA, QARS1, DLG3, MAP2, PLLP, CLTA, CKB, APPL2, APC, VPS51, PFKL, DLST, CHTF8, CDK5, KALRN, PLPBP, IGLON5, EIF2AK2, DOCK7, MFN2, CDK18, PRKCG, UGP2, PYM1, MYEF2, UQCRFS1, DIP2B, NCALD, KHDRBS1, IQGAP1, PEBP1, GOT2, SNX9, GABRB1, WFS1, TMEM245, PPP1R21, DOCK5, ENAH, PPP3CB, BCAN, IMMT, KIF2A, NEO1, MACF1, ATP5ME, SDHB, ARF6, DCX, SH3BP1, ATP2B4, ARPC5L, PAK5, CSPG5, PLXNA3, RPS13, CDC50A, GNG3, PTPRD, ARL8A, MAPRE3, NDUFA12, DHX29, PPIB, GABRA4, SH3GLB2, RPL14, NCKAP1, ITSN2, PPP3CA, SRI, RAB3A, SRPK2, ATP5F1A, WNK1, FMR1, PPP1CC, PLCG1, TMX2, FTH1, NDEL1, FGB, AP3D1, TAGLN2, KIAA1217, PDCD6IP, TBC1D17, FNBP1L, SFXN1, TMEM256, TIMM44, DMXL2, RAB15, SLC25A11, PLXNA1, CTNND1, SCIN, KIAA1549, GSTM2, FARP1, FGG, PRRC2A, CAPZB, FRMPD3, ABLIM1, STRAP, SLC25A46, VAPA, RAP2B, PLCD1, LANCL2, WDR37, VCPIP1, ACTR1B, FMN2, EIF2S1, NEFH, MAL2, CFL1, SLC25A6, TVP23A, PEX5, PRKCE, EXOC6, HOOK3, NAPG, CDC42, PACSIN1, MAST3, EXOC8, KIF2C, KIF5A, CAP2, PITPNM1, CPNE5, DHRS4L2, HRAS, ARPC2, SGIP1, ASAP1, CRACDL, CORO2B, CYTH1, HABP4, HOMER2, HSPA9, RHOA, CSNK2A1, RUFY3, EMC1, DNAJB2, MARK2, TMEM163, LRRTM4, USP31, WDR48, IL1RAPL1, SNPH, PITPNA, TUBB2B, EEPD1, YWHAB, CACNA1E, RGS20, PDE1B, SYT5, DUSP3, RANGAP1, RALA, WDR20, VPS53, NDUFB6, ARHGAP26, GAPDHS, EPB42, CRYAB, LRRTM1, EPS8, NDUFB10, RPS11, FAM171A1, SIRT2, BAALC, DSTN, UBE4A, STXBP1, FYN, DDN, PFKM, FLNA, DST, SRGAP3, CNTN1, PRDX1, SPTBN4, MYO1B, PLD3, NPEPPS, CD59, NYAP1, LRRC40, CAPN1, PFN1, CST1, SNAP47, FUT8, NDUFS7, RBX1, INPP5A, LMTK3, VPS18, ACYP2, GFRA2, EPB41, TNC, DLGAP2, ATP2B2, FLII, ADGRB3, DYNC1LI2, PRICKLE2, ADCY5, NIPSNAP2, CCT8, PHB2, DAB2IP, KARS1, HNRNPA2B1, AFDN, LETM1, TRIM2, GAS2L1, GABBR1, TMOD1, PSD3, WASF2, SLC4A1, ABHD6, SLC25A13, DYNLRB1, DYNC1LI1, VCL, PTPN11, CA1, MGLL, ADGRB2, GLIPR2, PPP1R9A, ZC2HC1A, RPL35A, AUH, HAX1, CACYBP, SNAP91, PRKCA, RHOT1, RYR2, H1-0, SH3GL2, CHMP6, HIBCH, SKIC2, FARSB, RGS12, ATP6V1F, PLPPR4, EMC3, PRRC2C, ALDH2, GDAP1L1, AKAP12, CPT1A, RTN1, SND1, PPP2R5D, MCCC1, LIN7C, KPNA1, COX6C, PMVK, VPS41, ARHGAP35, ATP6V1C1, HSPA5, STX1B, FBXO41, RIC8A, ARL8B, ANK3, DPYSL4, DDX3X, NCAM2, TUBB4B, PBXIP1, YWHAH, ANXA1, SLC4A7, UQCRB, CDK17, AGL, ERLIN2, PPP1R9B, PTN, CCT7, BASP1, SEPTIN9, IPO4, CFL2, NSMF, PURA, KIF3A, PRRT1, SCN2A, AARS1, JUP, NCLN, NIPSNAP1, MTHFD1, ARF3, COBL, GSK3B, AMOT, OMG, GDAP1, MAGI3, H1-2, AP1S1, ATP5MK, OGDH, GDI2, LRRTM2, ALDH4A1, PLEKHA5, MTCL3, PC, TIMM29, CAPZA1, PPID, DDX6, RASAL1, HSPD1, TSG101, TMOD2, C1orf21, SCCPDH, AKR1C2, YWHAE, TDRKH, SEPTIN5, KTN1, ALG2, PIN1, VPS35, MARK4, HSPA12A, AP3M2, GNB3, SEC14L2, IMPA1, RGS7, TMEM109, HNRNPA1, CEP170, DCUN1D3, PICALM, SVIP, PTPRS, IST1, MLC1, PHYHIP, PEX10, DCAKD, CACNB3, RPSA, TACC1, IGSF9B, EMC10, CYB5B, GSTP1, LPCAT4, STRN3, ACAA1, SNX12, MLIP, VPS45, DGKB, ROGDI, SHISA7, GSTM3, SYT2, ARPC3, IDH3G, MPRIP, VIM, ELFN2, CACNA1B, NPTN, CC2D1A, MCU, LIPE, VAT1, SHANK1, PPFIA2, BEGAIN, LRPPRC, DNM1L, RAPGEF6, SUCLA2, PA2G4, RAB5C, SHANK2, GRIA2, ILDR2, LYNX1, SLC7A11, MTMR1, YARS1, DOCK10, ABCC8, HPCA, AKR1C1, NTNG2, STX4, LRRFIP1, RPL28, PPFIA3, NEFM, CYC1, CASKIN1, ATP5F1C, DNAJC19, RTN4R, NRAS, EPDR1, UBL4A, MTSS2, MARK1, RPS5, CA2, GSN, ABCF3, PANX2, MPP1, RAB6B, RAB11FIP5, ATP2B1, YES1, ATP6V1H, PRICKLE1, VPS8, MDH1, DYNLL1, CLSTN1, MYO5A, ARVCF, CTTN, ARHGAP21, PRKG2, MTDH, QDPR, AKAP5, GPC4, NRXN1, MYO18A, SNX4, BLVRB, GOT1, GABRA3, GRIN2A, TMEM214, ENPP6, CNTN2, GUCY1B1, RPL38, CCT6B, STX1A, EPB41L2, GNAQ, AAK1, INPP4A, QKI, ARHGEF2, PPM1H, PCDH10, SCRIB, SNX1, SH3GL1, GRM3, PSMD7, TMEM121B, SUCLG1, PCBP1, TBCD, SCD5, DNAJC13, ANXA7, CDC42BPB, VGF, MAPK3, TJP2, ASIC1, WIPF2, TBC1D24, KCNQ2, GNB5, FRS2, ARHGAP1, UNC13B, YTHDF1, HSP90AA1, JAKMIP1, TPI1, CHMP1A, RELCH, DCLK1, PHACTR1, HCK, ADAM22, SORCS2, FBXO6, SPTBN1, EPS15L1, RYR3, DLGAP1, CNP, MYO1F, TLN2, CLASP1, G6PD, LRRC8C, NDUFS3, GABRB3, ETFB, KIAA0513, STX6, ATP9A, DTNA, KCNMA1, THEM6, PADI2, USP5, CYCS, HEPACAM, PIP5K1C, EXOC2, SYNE1, IDH3B, KIF21A, CAMSAP1, DNAJB4, LSAMP, AMER2, SEPTIN1, RPL8, GIPC1, SPHKAP, TTLL3, IQSEC2, SYNPO, UBE2M, GRIP1, ANXA11, ERC1, FH, NRN1, AP3S2, ARHGAP44, ENO2, STOML2, CAMK2G, REEP5, AMPH, DCTN1, VPS16, ATP6AP1, HACD3, UQCRC2, ABCB8, RAB14, PTPRF, FAM131B, DPM1, GPHN, PEX2, DYNLRB2, HSPB1, PAG1, HNRNPM, USP9X, USP15, YTHDF2, EEF1D, CCT6A, LAMTOR1, TPM1, TM2D3, CLMN, FMNL2, CNTNAP2, CTNNA2, NPTX1, RPL4, RAB5B, STX7, DNAJA3, BAG6, ALDH6A1, TRAPPC14, ATP5PD, ADGRB1, SEC23A, LRRTM3, CYTH3, SCAI, GRIA1, ABLIM3, EPS15, DGLUCY, TPM3, XPO7, NGEF, ATP1A3, TLN1, NECAP1, COG3, GRHPR, LMNB2, SGCD, ACSL4, CRIP2, ACAP2, HSPA8, EXOC1, SLC4A10, DYNC1I1, PEAK1, RTCB, SYP, CSNK1A1, ATP2B3, ARHGEF9, TUBB4A, EXOC5, LZTS2, EXOC7, GABARAPL2, DMWD, GRK6, C3, DDRGK1, PRMT5, PEX12, CMTM4, YKT6, CDH2, VPS29, CADPS, VTI1B, PDIA6, RAP2C, DOCK2, UBE3C, ATP6V1G2, RAP2A, FGF2, NT5E, PCBP2, SH3PXD2A, KCNA1, RGS19, NDRG2, FAM171B, ATL1, ANK1, DDAH1, PDHX, APOO, KCND2, PLEC, SLC8A2, SYNGR3, GRK2, MLEC, BTBD17, AP2M1, CAMK2B, NDUFA2, RIMBP2, CDK16, RARS1, DLG4, RPN1, TUBA4A, GPI, FLOT1, HNRNPK, RPL30, GSTO1, NOMO3, PPP2R5B, CORO1A, STX16, NDUFV2, EEF2, AK3, NDUFA5, RPLP2, PSD, RPL35, COQ10B, NDUFS6, UPF1, SNTB1, DDX1, STK32C, RPS19, EEF1A2, GOLGA7B, SNX6, NECAB2, C2CD4C, THY1, DHRS7B, SYBU, CARMIL1, RFTN1, PPIA, HSDL1, EIF4G1, PURG, PEX14, HADHB, NAPA, DGKZ, RPL5, SEPTIN2, PITPNM2, CDH10, DNAJB6, MARCKSL1, SLK, EVL, DZANK1, LNPK, B3GALT6, EXOC6B, VCP, ROCK2, SIRPA, SSBP1, CDK12, SYT11, MINK1, TP53I11, CYP46A1, GAPDH, CCDC47, OPA1, GAP43, CNDP2, DAAM1, SAR1A, PCDH1, LRFN1, SLC25A5, CHCHD3, TRIM32, RIN1, AP2A1, VPS39, KCNAB3, NDUFS2, MPP2, TBC1D10B, SCFD1, VPS9D1, LYSMD1, LRSAM1, PDE1A, SDCBP, SLC4A4, NTM, PCLO, MLF2, RPS14, ATP1A4, PHLDB1, SRPRA, TAGLN3, GNB4, PABPC1, SEPTIN8, PEX11B, EPX, CNKSR2, UCHL1, TBL2, LSM11, ANK2, USP14, ATP5PB, AGAP2, RGS9, ERC2, RPL32, MPO, VTI1A, SACS, CACNG2, CACNA2D2, ARF1, FARSA, MAOB, NLGN3, IQSEC1, HSD17B12, AKR7A2, NHERF2, SEC31A, DDX17, YTHDC2, PLCB4, HTT, CCT3, RPL11, APOL4, CCDC124, RAB3C, ICAM5, KGD4, TAMALIN, ATP6V1E1, SNAP25, CYLD, ABCD3, SKP1, SEPTIN11, RPL9, MAP6D1, PPFIA1, MVP, IARS1, SNTB2, LRRC57, ACP1, DHX30, SLC1A2, YWHAG, SPTBN2, EZR, CCDC93, VTA1, ADGRV1, HARS2, MAP4, RASA3, TRAF3, HDAC11, CDC42EP4, DLG1, GAD1, TUBB2A, TMEM132B, ATP6V0D1, UBC, LY6H, MTCH2, VAMP1, CTNNA1, CLIP2, MAP9, EIF4A3, CDH11, UBE2V2, CYRIB, NCAN, LGI1, STK39, KCTD8, GGA3, ESYT1, SMC1A, POMGNT2, TPPP, SESTD1, DLGAP4, RPL7A, DGKI, ACADVL, DAGLA, CRTAC1, NUMB, AGPAT5, EEA1, NAP1L4, CSNK1D, LIMCH1, ACLY, TBK1, EMC4, RPS27, LAP3, GNAL, GAK, CTBP1, THSD7A, OCIAD2, LLGL1, MAP1S, ANXA2, PSMB6, CMAS, EXOC4, CAMK2D, ANKFY1, CORO1B, VPS4A, PSMD2, KIF5B, KANK2, OGDHL, ECI2, SSR3, IPO5, PAM, PRDX5, ABLIM2, JCAD, PPIL1
Column: pone.0046683.s001.xlsx-Table_S1-Ensembl_h

Paper: PMC3465276 (part 5 of 6)
